Gene lists read by software from the paper's tables and supplementary files (Rummagene). Names were converted to human gene symbols, whatever the organism studied; row order is not kept.

Genes (5): SAT1 GAPDH ACSL4 GPX4 TRIM33
Column: pone.0332761.s001.xls-Sheet1-Primer_sequences_for_RT-qPCR

Paper: PMC12507308
